Gene lists read by software from the paper's tables and supplementary files (Rummagene). Names were converted to human gene symbols, whatever the organism studied; row order is not kept.

Genes (414): AACS, ABAT, ABCA8, ABCB1, ABHD17A, ABHD5, ABLIM1, ACACA, ACAT2, ACHE, ACLY, ACOT13, ACSBG2, ACSL1, ACSL3, ACSL5, ACSL6, ADAMTS13, ADCY1, ADCY5, ADIPOR2, AGPAT2, AGRP, AKIP1, AKR1D1, ALG14, AMOT, ANGPTL3, ANGPTL4, ANKH, ANKRD9, AP3S1, APOA1, ARF1, ARL2BP, ATF3, ATOH8, ATP2A2, B3GALT5, BACH1, BAK1, BEND4, BMP2K, BRCC3, BRD1, BTG2, BUB1, BZW1, C5orf24, C6, C8B, CA2, CA4, CAB39, CABLES1, CAMK1D, CAST, CCDC82, CCNG2, CCNYL1, CCSAP, CD151, CD320, CD82, CD99L2, CDKN2B, CEBPA, CFAP20DC, CFL2, CHD2, CHFR, CHKA, CIDEA, CLC, CLCN5, CMBL, COBL, COCH, COMT, CP, CPEB4, CPT1A, CRAT, CSNK1G1, CTRL, CXADR, CYFIP2, CYP1A1, CYP4B1, CYP8B1, DAAM2, DAB1, DAPP1, DARS2, DCBLD1, DENND4A, DGAT2, DGLUCY, DIS3L2, DLAT, DMBT1, DUS1L, DUSP14, DYDC1, DYNC1LI1, EAF2, EEF1B2, EHBP1, ELF3, ELOVL3, ELOVL6, ENPEP, EPB41L1, EPCAM, ESCO1, ESR2, ESS2, ETV5, EVA1C, EVC, F2RL1, FABP7, FADS6, FAM110B, FAM135A, FAM13B, FAM234B, FASN, FBLN1, FERMT2, FKTN, FMNL2, FOXK2, FRMD4B, FSAF1, FSHR, FZD5, FZD8, GADD45B, GALE, GART, GBA2, GCNT7, GINM1, GLIPR2, GLT1D1, GNPAT, GNPNAT1, GOLT1B, GPAM, GPR27, GPRC5A, GPX3, GRAMD1B, GRB10, GXYLT2, H2AZ1, HAO2, HDX, HHEX, HIF1A, HIPK3, HKDC1, HMGA2, HMGCL, HMOX1, HOMER2, HPGDS, HSD17B7, IFT80, IGSF5, IL13RA1, IL1R1, IL20RA, IL7R, INPP5F, INSIG1, ITGB5, ITPKB, JMJD6, JUN, KANK4, KAT2B, KAT7, KCNAB2, KCNB2, KCNT2, KCTD14, KCTD6, KDSR, KIF1B, KLB, KLHL14, KLHL24, LANCL3, LDAH, LDLRAP1, LEAP2, LETM2, LIMD1, LIPG, LMCD1, LMX1A, LPCAT3, LPIN1, LPL, LRP11, LRRC8C, LRRFIP2, LTC4S, LURAP1L, LYN, MAGI1, MAP3K5, MAP3K7CL, MAPK6, MARCHF6, MC5R, MCC, MDH1, ME1, METTL22, MFN1, MFSD2A, MICAL3, MID1, MPP2, MT3, MTTP, MTURN, MVB12B, MYL10, MYLIP, MYOM1, NAAA, NDFIP2, NECTIN3, NEDD4, NFE2L1, NKAPD1, NMNAT1, NOS2, NOX1, NPC1, NRG2, NRIP1, NT5DC3, NUFIP2, OAT, OSCP1, OSGIN1, PACRG, PAICS, PALMD, PANK3, PARS2, PCK1, PCP4, PDE3B, PDGFRL, PDHB, PDZK1, PGAP4, PGM1, PGM2, PHF3, PIGS, PISD, PITPNC1, PKIG, PLEKHA5, PLIN2, PLOD2, PLXND1, PNPLA3, PPARD, PPARG, PRAP1, PRCP, PRKCE, PRKX, PRSS35, PSD3, PTGDS, PTPA, PTPRF, PXK, RAB11B, RAB11FIP4, RAB31, RAB4A, RAB5A, RAB6A, RAB9A, RAP2A, RASD1, RBBP8, REEP5, RETREG1, RFWD3, RHOBTB3, RHOU, RHPN2, RIMBP2, RMDN2, RNF149, RPRD1B, RSPO3, RSU1, SAMD11, SAR1B, SCCPDH, SCD, SCN4B, SDR42E1, SEBOX, SEC31B, SECISBP2L, SELENOI, SEMA6D, SGK1, SGMS1, SGPP2, SGSM1, SH3YL1, SLC22A16, SLC22A4, SLC22A5, SLC25A22, SLC25A3, SLC25A33, SLC25A48, SLC2A12, SLC35F2, SLC40A1, SLC6A2, SLCO2B1, SMC5, SMOC1, SMTN, SPTSSB, SREBF1, SRR, SSPN, STARD4, STARD5, STBD1, STEAP3, STYX, SUCO, SULT4A1, SUPT3H, SVIL, SYDE2, TADA2A, TBC1D1, TBC1D8, TBCA, TC2N, TDP2, TEAD3, TECPR2, TECR, TEN1, TES, THPO, THRSP, THSD7B, TINAG, TLCD1, TLR5, TM4SF4, TMC5, TMC7, TMCC1, TMEM135, TMEM150C, TMEM169, TMEM64, TMPRSS2, TNFRSF21, TOP1MT, TP53INP1, TPP1, TPPP, TRABD, TRAF7, TRAPPC10, TRIM36, TRIP11, TRPA1, TSR1, TTC12, TTLL4, TUBA1C, TUBA3E, TXNDC9, UBXN4, UCHL1, UGP2, UGT1A1, UGT2A3, UNC13B, UPRT, USP5, USP54, VIPR1, VMA12, VMP1, WNT9A, XKRX, XPNPEP2, ZMYND19, ZYG11B
Column: 12864_2018_4520_MOESM4_ESM.xlsx-AdditionalFile4_DEF_txt-Gene_Symbol
Caption: Genotype had major effects in all tissues, with 33**4**  DEG in liver between the two diets and some features. Array_FC and Array_Pvalue provide the HF/LF expression ratio and the p-value adjusted for the multiple test obtained with the microarray technology. qPCR_FC and qPCR_Pvalue provide the HF/LF expression ratio and the p-value obtained with the RT-qPCR technology. (XLSX 70 kb)

Genes (48): AACS, ACACA, ACLY, ACSBG2, ACSL5, ADIPOR2, APOA1, CPT1A, CRAT, CYP8B1, DGAT2, ELOVL6, ESR2, FASN, GAPDH, HIF1A, HMGCL, HMOX1, HPGDS, IL1R1, IL20RA, IL7R, INSIG1, LIPG, LPIN1, ME1, MTTP, NFE2L1, PCK1, PGM1, PLIN2, PNPLA3, PPARD, PPARG, RPS8, SCD, SLC22A16, SLC22A4, SLC40A1, SREBF1, STARD4, STARD5, STEAP3, TADA2A, THRSP, TLR5, TOP2B, UGP2
Column: 12864_2018_4520_MOESM3_ESM.xlsx-Additional_file_3_new2-Gene_Symbol
Caption: Guide PN 68000088 K1. Primers used for qPCR reactions are listed in Additional file **3**  Primers used for DEG validation by RT-qPCR. (XLSX 13 kb)

Paper: PMC5842524
